Paper: PMC9190464
Gene lists read by software from the paper's tables and supplementary files (Rummagene). Names were converted to human gene symbols, whatever the organism studied; row order is not kept.

Column: Table_3.docx-0-Upstream_Regulators
Caption: NSC lung cancer-MSCs than controls ( Supplementary Table 2 ) ( Figure 1D ; **Supplementary Table 3**)  Click here for additional data file
Genes (15): TBX2, CEBPB, RABL6, EWSR1, MMP3, SENP1, MITF, SFPQ, PPARGC1A, ALDH1A2, RICTOR, INSR, PDPK1, LARP1, SPDEF
